Paper: PMC10340057
Source: Rummagene, which extracts columns of genes from supplementary tables. Genes are given as human symbols even where the study used another organism, and not in the table's order.

Column: animals-13-02242.pdf-0-Gene_Name_Abbreviation
Genes (6): MUC2 IL6 SLC27A4 IL10 TJP1 OCLN
